Source: Rummagene, which extracts columns of genes from supplementary tables. Genes are given as human symbols even where the study used another organism, and not in the table's order.

Genes (7): APOA5, LPA, PCSK9, SWAP70, TGFB1, TIRAP, TMEM106B
Column: v1.xml-Table_1-Protein; medi-105-e51280-s007.xlsx-Table_S11-Unnamed_1

Genes (1691): A1BG, A1CF, AAMDC, ABO, ACAN, ACE, ACE2, ACHE, ACP1, ACP2, ACP5, ACP6, ACY1, ACY3, ACYP1, ADA, ADA2, ADAM12, ADAM15, ADAM19, ADAM22, ADAM23, ADAM8, ADAMTS13, ADGRB3, ADGRE2, ADGRE5, ADGRF5, ADGRG1, ADH4, ADH5, ADH7, ADIPOQ, ADM, AFM, AFP, AGER, AGRN, AGRP, AGT, AGXT, AHSG, AHSP, AIF1L, AIFM1, AK1, AKR1A1, AKR1B1, AKR1C1, AKR1C4, AKR7A2, ALCAM, ALDH3A1, ALDH5A1, ALPG, ALPI, ALPP, AMBP, AMH, AMIGO1, AMIGO2, AMN, AMOT, AMY1A, AMY2A, AMY2B, ANG, ANGPT1, ANGPT2, ANGPTL1, ANGPTL3, ANGPTL4, ANGPTL7, ANK2, ANPEP, ANXA2, ANXA4, AOC1, AP1G2, AP4M1, APCS, APEX1, APMAP, APOA1, APOA5, APOB, APOBEC3G, APOC1, APOE, APOF, APOH, APOL1, APOM, APP, APRT, ARFIP1, ARHGAP1, ARHGAP25, ARHGAP5, ARHGEF10, ARSA, ARSB, ART3, ART4, ART5, ARTN, ASAH1, ASAH2, ASGR1, ASIP, ASMTL, ASPH, ASPN, ASRGL1, ATF6, ATOX1, ATP1B2, ATP1B4, ATP2A3, ATP4B, ATP5IF1, ATP6V1F, ATXN3, AZU1, B2M, B3GALT6, B3GAT3, B3GLCT, B3GNT2, B3GNT8, B4GALT1, B4GALT2, B4GALT6, B4GAT1, BCAM, BCAN, BCHE, BCL10, BCL2, BCL7A, BDNF, BGLAP, BLMH, BLOC1S2, BMP10, BMP6, BMPER, BOC, BPI, BPIFA2, BPIFB1, BPNT2, BRD1, BRDT, BRK1, BRSK2, BST1, BST2, BTD, BTNL8, C17orf78, C1GALT1C1, C1QA, C1QC, C1QL1, C1QL2, C1QTNF1, C1QTNF3, C1QTNF5, C1R, C1RL, C1S, C1orf56, C3, C4BPA, C4BPB, C5, C6orf58, C6orf89, C7, C8B, C8orf33, C9, CA1, CA10, CA11, CA12, CA13, CA2, CA3, CA4, CA5A, CA6, CA7, CA8, CA9, CACNA2D3, CACYBP, CALB1, CALCB, CALCOCO2, CANT1, CANX, CAPG, CAPS, CASP3, CASP4, CASP7, CAT, CBLN1, CBLN4, CBR1, CBR3, CBS, CCDC126, CCDC50, CCDC80, CCL1, CCL11, CCL13, CCL14, CCL15, CCL16, CCL17, CCL18, CCL2, CCL21, CCL22, CCL23, CCL24, CCL25, CCL27, CCL28, CCL3L1, CCL4, CCL4L1, CCL5, CCL7, CCL8, CCN2, CCN3, CCN4, CCN5, CCNH, CD109, CD14, CD160, CD163, CD164L2, CD177, CD200, CD200R1, CD207, CD22, CD244, CD248, CD274, CD28, CD300A, CD300C, CD300E, CD300LG, CD33, CD34, CD36, CD3E, CD40LG, CD48, CD5, CD55, CD58, CD59, CD5L, CD6, CD63, CD7, CD70, CD74, CD79B, CD80, CD83, CD84, CD86, CD8A, CD99L2, CDA, CDC37, CDCP1, CDH1, CDH11, CDH13, CDH15, CDH17, CDH2, CDH23, CDH6, CDH7, CDHR1, CDHR5, CDK1, CDK5RAP3, CDKN1A, CDNF, CDON, CDSN, CEACAM16, CEACAM19, CEACAM20, CEACAM21, CEACAM8, CEL, CELA2A, CEMIP2, CEP20, CES1, CFB, CFD, CFH, CFHR1, CFHR2, CFHR4, CFHR5, CFI, CFP, CGA, CGREF1, CHAC2, CHEK2, CHGA, CHGB, CHI3L1, CHIC2, CHIT1, CHL1, CHMP1A, CHRDL2, CHST1, CHST12, CHST9, CILP, CKB, CKM, CLEC11A, CLEC12A, CLEC1B, CLEC3B, CLEC4A, CLEC4C, CLEC4D, CLEC4G, CLEC4M, CLEC5A, CLEC6A, CLIC5, CLMP, CLN5, CLPS, CLSTN1, CLSTN2, CLUL1, CNDP1, CNP, CNPY4, CNTFR, CNTN1, CNTN2, CNTN3, CNTN4, CNTN5, CNTNAP2, COCH, COL15A1, COL18A1, COL1A1, COL28A1, COL5A1, COL6A1, COL9A1, COLEC12, COLGALT1, COMP, COMT, COQ7, COX8A, CP, CPA1, CPA2, CPA4, CPB1, CPB2, CPM, CPNE1, CPPED1, CPQ, CPVL, CPXM1, CPZ, CR1, CR2, CRACR2A, CRADD, CREB3L4, CREG1, CRELD1, CRH, CRHBP, CRIM1, CRISP2, CRISP3, CRISPLD2, CRLF1, CRNN, CROT, CRP, CRTAC1, CRTAM, CRYBB1, CRYGD, CRYZ, CRYZL1, CSF1, CSF1R, CSF2, CSF2RB, CSF3R, CSGALNACT2, CSPG4, CST1, CST2, CST3, CST4, CST5, CST6, CST7, CST8, CTRB1, CTRC, CTRL, CTSA, CTSB, CTSC, CTSD, CTSE, CTSF, CTSH, CTSS, CTSV, CUZD1, CX3CL1, CXCL10, CXCL11, CXCL12, CXCL13, CXCL16, CXCL3, CXCL5, CXCL6, CXCL8, CXCL9, CYB5D2, CYB5R2, CYTL1, DAG1, DAPP1, DARS1, DBI, DBNL, DCBLD2, DCC, DCTN2, DCTPP1, DDAH1, DDHD2, DDR1, DEFA1, DEFB1, DEFB104A, DEFB112, DEFB119, DEPP1, DFFA, DHFR, DHX8, DKK1, DKK2, DKK3, DKK4, DLK1, DLL1, DNAJB6, DNAJB9, DNAJC30, DNER, DOC2B, DOK1, DPEP1, DPEP2, DPP10, DPP4, DPP6, DPP7, DPT, DRAXIN, DRGX, DSC2, DSCAM, DSG2, DSG3, DSG4, DUSP29, DUT, DYNLL1, DYNLL2, DYNLRB1, DYNLT1, EBI3, ECE1, ECH1, ECHS1, ECM1, EDA2R, EDAR, EDDM3B, EDN1, EEF1D, EFEMP1, EFHD1, EFNA1, EGF, EGFLAM, EGLN1, EHBP1, EHD3, EMC1, EMC4, EMILIN3, ENDOU, ENG, ENPP2, ENPP5, ENPP7, ENTPD1, ENTPD2, ENTPD5, ENTPD6, ENTREP1, EPHA1, EPHA2, EPHA4, EPHB2, EPHB3, EPHB4, EPHB6, EPHX2, EPO, EPS8L2, EPYC, ERAP1, ERAP2, ERBB3, ERBB4, EREG, ERLEC1, ERMAP, ERN1, ERO1B, ERP44, ESAM, ESD, ESM1, ETHE1, EVA1C, EXOSC3, F10, F11, F11R, F13B, F3, F7, F9, FABP1, FABP3, FABP6, FABP9, FAH, FAM151A, FAM171B, FAM174A, FAM20A, FAM3B, FAM3C, FAM3D, FAP, FARS2, FAS, FASLG, FBLN1, FBP1, FCAMR, FCAR, FCER1A, FCER2, FCGR2A, FCGR2B, FCGR3B, FCN1, FCN2, FCN3, FCRL1, FCRL2, FCRL3, FCRL4, FCRL5, FCRL6, FCRLB, FETUB, FGF2, FGF20, FGF7, FGF8, FGFBP1, FGFBP3, FGFR2, FGFR3, FGFR4, FGL1, FHIT, FIS1, FKBP7, FLRT2, FLRT3, FLT1, FLT3LG, FLT4, FMOD, FN1, FNDC5, FOLR1, FOLR2, FOXJ2, FRZB, FSHB, FST, FSTL1, FTCD, FUCA1, FURIN, FUT3, FUT5, FUT8, FZD10, GAA, GABARAP, GABBR2, GADD45GIP1, GAL, GALNT10, GALNT16, GALNT2, GALNT3, GALP, GAS6, GBP1, GCG, GCHFR, GDF11, GDF15, GDF2, GDI2, GDNF, GET3, GFER, GFRA1, GFRA2, GFRA3, GFRAL, GGH, GGT5, GHR, GHRL, GIMAP7, GIP, GIPC2, GKN2, GLA, GLB1, GLCE, GLIPR1, GLO1, GLRX, GLRX2, GLTPD2, GM2A, GMFG, GMPR2, GNAS, GNE, GNLY, GNMT, GNPTG, GNRH2, GOLM2, GOT1, GP1BA, GP5, GP6, GPC1, GPC5, GPHA2, GPNMB, GPR37, GPX7, GRAMD1C, GRHPR, GRID2, GRIK2, GRN, GRP, GSN, GSR, GSTA1, GSTA3, GSTM3, GSTM4, GSTO1, GSTP1, GSTT2B, GUCA1A, GUK1, GZMA, GZMB, GZMM, H6PD, HAAO, HAGH, HAO1, HARS1, HAVCR1, HAVCR2, HBEGF, HBQ1, HBZ, HDGF, HDHD2, HEBP1, HEPACAM2, HEPH, HGF, HGFAC, HIBCH, HIP1R, HJV, HMBS, HMOX1, HMOX2, HNF4A, HNMT, HNRNPC, HNRNPK, HP, HPCAL1, HPGDS, HPSE, HPX, HRC, HRG, HS6ST1, HS6ST2, HSD17B14, HSDL2, HSP90B1, HSPA1A, HSPA2, HSPB1, HTATIP2, HYAL1, HYOU1, ICAM1, ICAM3, ICAM4, ICAM5, ICOS, ICOSLG, IDO1, IDUA, IFI16, IFNAR1, IFNG, IFNGR1, IFNGR2, IFNL1, IFNLR1, IFT20, IGDCC4, IGF1, IGF1R, IGF2R, IGFBP1, IGFBP3, IGFBP5, IGFBP7, IGFLR1, IGLL1, IGSF3, IGSF8, IL10, IL10RB, IL11RA, IL12B, IL12RB1, IL12RB2, IL13RA1, IL15, IL15RA, IL16, IL17C, IL17F, IL17RA, IL17RB, IL17RD, IL18, IL18R1, IL18RAP, IL19, IL1R1, IL1R2, IL1RAP, IL1RN, IL20RB, IL22, IL23R, IL25, IL27RA, IL2RA, IL31RA, IL33R, IL34, IL36A, IL36G, IL36R, IL4R, IL5, IL5RA, IL6, IL6R, IL6ST, IL7, IL7R, IMPA1, IMPDH2, INHBB, INHBC, INPP5B, INPP5D, INSR, ISG15, ISLR2, ITGA11, ITGA2, ITGA5, ITGA6, ITGAM, ITGB2, ITGB7, ITIH1, ITIH2, ITIH3, ITIH4, ITIH5, ITM2A, ITPA, JAG1, JAK2, JAM2, JAM3, KAZALD1, KDR, KEL, KHK, KIAA1549L, KIAA2013, KIF1C, KIR2DL2, KIR2DL3, KIR2DS4, KIR3DL1, KIR3DL2, KIRREL2, KIT, KITLG, KLB, KLK10, KLK11, KLK12, KLK13, KLK14, KLK15, KLK3, KLK4, KLK6, KLK7, KLK8, KLKB1, KLRB1, KLRC3, KLRF1, KNG1, KRT5, KYAT1, KYAT3, KYNU, L1CAM, LACRT, LACTB2, LAG3, LAIR1, LAIR2, LAMA4, LAMB1, LAMC2, LANCL1, LAT, LAYN, LBP, LCAT, LCMT1, LCN2, LCT, LDLR, LDLRAP1, LDOC1, LEAP2, LECT2, LEFTY2, LEPR, LGALS1, LGALS2, LGALS3, LGALS3BP, LGALS4, LGALS8, LGALS9, LGMN, LHB, LIFR, LILRA2, LILRA3, LILRA4, LILRA5, LILRA6, LILRB1, LILRB2, LILRB4, LILRB5, LIPN, LMAN2L, LMNB1, LMOD1, LPA, LPCAT2, LPL, LPO, LRIG1, LRIG3, LRP11, LRP12, LRP8, LRPAP1, LRRC15, LRRC19, LRRC25, LRRC4C, LRRN1, LSAMP, LSP1, LTA, LXN, LY6D, LY75, LY9, LYG1, LYPD3, LYPD8, LYSMD3, LYVE1, LZTFL1, MAD1L1, MAMDC2, MAN1A2, MAN1C1, MAN2B2, MANBA, MANEA, MANF, MANSC1, MANSC4, MAP2K2, MAP2K4, MAP4K5, MAPK13, MAPK9, MAPKAPK2, MAPT, MARCO, MASP1, MATN2, MATN3, MATN4, MB, MBL2, MCAM, MCEE, MDGA1, MDK, MED1, MEGF10, MEP1A, MEPE, MERTK, MESD, MET, METAP2, METTL24, MFAP2, MFAP4, MFGE8, MGAT2, MGAT4B, MGMT, MGP, MIA, MICALL2, MIF, MILR1, MINPP1, MITD1, MLN, MME, MMP1, MMP10, MMP12, MMP13, MMP3, MMP7, MMP8, MMP9, MNDA, MOG, MPI, MPIG6B, MPO, MPZ, MRC1, MRC2, MRI1, MSLN, MSMB, MSR1, MSRA, MST1, MSTN, MTHFS, MTHFSD, MTRF1L, MUC16, MUL1, MXRA7, MYDGF, MYL11, MYOC, MYOM3, MYORG, MZB1, NAAA, NAALAD2, NADK, NAGK, NAGPA, NAP1L4, NAPB, NAT1, NCAM1, NCAM2, NCAN, NCK2, NCR1, NCR3LG1, NDC80, NECAP2, NECTIN2, NEFL, NEGR1, NELL1, NELL2, NENF, NEO1, NFASC, NFKB1, NFKBIE, NHLRC3, NID1, NID2, NLGN2, NMB, NMI, NMRAL1, NMRK2, NOG, NOTCH1, NOTCH2, NOTCH3, NPC2, NPDC1, NPL, NPNT, NPPB, NPTX1, NPTX2, NPTXR, NPW, NPY, NQO1, NQO2, NR1D2, NRCAM, NRP1, NRP2, NT5C, NT5E, NTF3, NTM, NTN1, NTN4, NTNG1, NTRK3, NUCB2, NUDT10, NUDT12, NUDT15, NUDT16, NUDT16L1, NUDT2, NUDT5, NUDT9, NXT1, OAF, OAS1, OBP2B, OCIAD1, OGFR, OGN, OLFM1, OLFM2, OMD, OPTC, ORM1, OSBPL11, OSCAR, OSM, OSMR, OSTN, OXCT1, OXT, PADI4, PAEP, PAFAH1B3, PALM, PAM, PAPPA, PARK7, PARP1, PARP16, PATE4, PCBD1, PCDH1, PCDH12, PCDH17, PCDH9, PCDHA7, PCDHB2, PCOLCE, PCOLCE2, PCSK1, PCSK7, PCSK9, PCYOX1, PDCD1LG2, PDCD5, PDCD6, PDE5A, PDGFB, PDGFD, PDGFRA, PDGFRB, PDIA3, PDIA4, PDIA5, PDLIM4, PDZK1, PEAR1, PEBP1, PECAM1, PENK, PF4, PF4V1, PGD, PGF, PGK1, PGLYRP1, PGLYRP2, PGLYRP4, PGM1, PGR, PI3, PIANP, PIGR, PIK3AP1, PIK3IP1, PILRA, PIP, PIR, PKDCC, PKLR, PLA2G10, PLA2G1B, PLA2G2A, PLA2G7, PLA2R1, PLAT, PLAU, PLAUR, PLEKHA7, PLG, PLIN3, PLTP, PLXDC1, PLXNA1, PLXNB2, PLXNB3, PLXNC1, PMEL, PMEPA1, PMP2, PNLIP, PNLIPRP1, PNLIPRP2, POFUT1, POFUT2, POFUT3, POGLUT1, POGLUT3, POMC, POMGNT2, PON1, PON2, POSTN, PPA1, PPBP, PPCDC, PPIB, PPID, PPIE, PPIL1, PPM1F, PPME1, PPP1CC, PPP1R2, PPP2R3A, PPT1, PPY, PQBP1, PRCP, PRDM1, PRDX6, PRELP, PREP, PRG2, PRG3, PRKAB1, PRKG1, PRND, PROC, PROCR, PROK1, PROK2, PRRG1, PRSS2, PRSS22, PRSS27, PRSS57, PRSS8, PRTG, PRTN3, PRXL2A, PSAP, PSAPL1, PSD, PSG1, PSG3, PSG4, PSMB1, PSMD5, PSMD9, PSME1, PSMG3, PSMG4, PTGDS, PTGFRN, PTGR1, PTH, PTH1R, PTHLH, PTN, PTPN4, PTPRH, PTPRS, PTPRU, PTS, PTTG1, PTX3, PVR, PXDN, PXDNL, PYDC1, PYY, PZP, QDPR, QPCT, QPCTL, QSOX1, QSOX2, RAB6A, RAB6B, RABEPK, RABGAP1L, RAD51D, RAET1E, RARRES1, RARRES2, RBP1, RBP4, RBP7, RBPMS2, RCAN1, RDH16, RECQL, REG1A, REG1B, REG3A, REG3G, REG4, RELL1, RELT, RET, RETN, RFESD, RGMA, RGMB, RGS8, RHOC, RIDA, RIGI, RILP, RMDN1, RNASE1, RNASE10, RNASE2, RNASE3, RNASE4, RNASE6, RNASET2, RNF149, RNF43, RNPEP, ROBO1, ROBO2, ROR1, RP2, RPIA, RPN1, RPRD1A, RRM1, RRM2B, RSPO1, RSPO3, RSPO4, RTN4R, RUVBL1, S100A12, S100A13, S100A14, S100A4, S100A5, S100A7, S100P, SAA1, SAA4, SATB1, SBSN, SCARA5, SCARF1, SCARF2, SCG3, SCGB3A1, SCIN, SCLY, SCN4B, SCP2D1, SCUBE1, SECTM1, SELE, SELL, SELP, SELPLG, SEMA3C, SEMA3E, SEMA3G, SEMA4C, SEMA4D, SEMA5A, SEMA7A, SEMG1, SEMG2, SEPTIN10, SEPTIN3, SERPINA1, SERPINA10, SERPINA11, SERPINA12, SERPINA3, SERPINA4, SERPINA5, SERPINA6, SERPINA7, SERPINA9, SERPINB1, SERPINB8, SERPINB9, SERPIND1, SERPINE2, SERPINF1, SERPINF2, SERPING1, SERPINI2, SETMAR, SEZ6L, SFRP1, SFRP4, SFTPB, SFTPD, SH3GLB2, SHANK3, SHBG, SHC1, SHISA3, SHMT1, SIAE, SIGLEC1, SIGLEC12, SIGLEC14, SIGLEC15, SIGLEC5, SIGLEC6, SIGLEC7, SIGLEC8, SIGLEC9, SIL1, SIRPA, SIRPB1, SIRPG, SIRT2, SLAMF6, SLAMF7, SLAMF8, SLC22A16, SLC5A8, SLITRK1, SLITRK2, SLITRK3, SLITRK6, SMAD2, SMAD5, SMIM9, SMOC1, SMOC2, SMPD1, SMPDL3A, SMR3A, SMTN, SNAP25, SNAP29, SNCA, SNCG, SNX15, SOCS3, SOD2, SOD3, SORT1, SOST, SPARC, SPARCL1, SPATA20, SPINK1, SPINK2, SPINK4, SPINK5, SPINK6, SPINK8, SPINT1, SPINT2, SPINT3, SPOCK1, SPOCK2, SPOCK3, SPON1, SPON2, SRC, SRL, ST3GAL1, ST3GAL6, ST6GAL1, ST6GALNAC6, STAU1, STC1, STIM1, STK17B, STOML2, STX10, STX7, SULF2, SULT1A1, SULT2A1, SUMF1, SUMF2, SURF1, SUSD1, SVEP1, SWAP70, SYT1, TACSTD2, TAFA5, TAPBPL, TARBP2, TBCA, TCL1A, TCN1, TCN2, TDP1, TEK, TEPSIN, TEX29, TF, TFF1, TFF3, TFPI, TFPI2, TFRC, TG, TGFB1, TGFBI, TGFBR1, TGFBR3, TGM2, THBS2, THBS4, THOP1, THSD1, THTPA, THY1, TIA1, TIE1, TIMD4, TIMM10, TIMP1, TIMP2, TIMP3, TIMP4, TIRAP, TK1, TLR4, TMED10, TMEM106B, TMEM132A, TMEM132B, TMEM132C, TMEM132D, TMEM190, TMEM25, TMPRSS11D, TMPRSS15, TMPRSS5, TNC, TNF, TNFAIP6, TNFRSF10A, TNFRSF10B, TNFRSF11A, TNFRSF11B, TNFRSF12A, TNFRSF13C, TNFRSF14, TNFRSF17, TNFRSF19, TNFRSF1B, TNFRSF21, TNFRSF6B, TNFRSF9, TNFSF10, TNFSF11, TNFSF12, TNFSF13B, TNFSF14, TNR, TOP1, TOR1AIP1, TP53I3, TPK1, TPMT, TPP1, TPPP2, TPSAB1, TPST1, TPST2, TPT1, TREM1, TREM2, TREML1, TREML2, TRIAP1, TRIM5, TST, TTN, TXNDC12, TXNDC15, TXNDC5, TYK2, TYMP, TYRO3, TYRP1, UBASH3B, UCMA, UGT1A6, ULBP2, ULBP3, UMOD, UNC5C, UNC5D, UPB1, UROD, UROS, USP28, USP8, UST, UXS1, VAMP8, VASN, VASP, VAV1, VAV3, VCAM1, VCAN, VEGFA, VEGFB, VEGFC, VEGFD, VIT, VNN2, VSIG10L, VSIG2, VSIG4, VSIR, VSTM1, VSTM2L, VTN, VWA1, VWA2, VWC2, WARS1, WFDC1, WFDC2, WFDC5, WFIKKN1, WFIKKN2, XCL1, XPNPEP2, XRCC4, XXYLT1, YAP1, ZBP1, ZG16B, ZHX2
Column: medi-105-e51280-s001.xlsx-Table_S1-Unnamed_1

Genes (6): APOA5, LPA, PCSK9, SWAP70, TIRAP, TMEM106B
Column: medi-105-e51280-s002.xlsx-Table_S15-Unnamed_2; medi-105-e51280-s021.xlsx-Table_S10-Unnamed_1

Genes (72): ABCB1, ABCC9, ACAA2, ADRA1A, ADRA1B, ADRA1D, ADRB1, ADRB2, ADRB3, CA1, CACNA1A, CACNA1B, CACNA1C, CACNA1D, CACNA1E, CACNA1F, CACNA1G, CACNA1H, CACNA1I, CACNA1S, CACNA2D1, CACNA2D2, CACNA2D3, CACNA2D4, CACNB1, CACNB2, CACNB3, CACNB4, CACNG1, CACNG2, CACNG3, CACNG4, CACNG5, CACNG6, CACNG7, CACNG8, CALM1, CPT1A, CPT2, GUCY1A2, HCN2, HTR1A, HTR1B, KCND3, KCNH2, KCNJ11, KCNJ12, KCNJ14, KCNJ2, KCNJ4, NPR1, NR1I2, PKIA, PRKACA, ROCK1, ROCK2, SCN10A, SCN11A, SCN1A, SCN1B, SCN2A, SCN2B, SCN3A, SCN3B, SCN4A, SCN4B, SCN5A, SCN7A, SCN8A, SCN9A, SLC6A4, SMPD1
Column: medi-105-e51280-s003.xlsx-Table_S2-Unnamed_3

Genes (7): ABCC9, APOA5, KCNH2, LPA, PRKACA, ROCK1, ROCK2
Column: medi-105-e51280-s009.xlsx-Table_S4-Table_S4_STRING_scores_of_protein_protein_interactions_between_candidate_proteins_and_angina_pectoris_medication_targets

Genes (9): APOA1, APOA2, APOA5, APOB, APOC3, APOH, CETP, LDLR, SARM1
Column: medi-105-e51280-s011.xlsx-Table_S5-Table_S5_Selected_STRING_protein_protein_interactions_among_proteins_identified_by_Mendelian_randomization_with_combined_confidence_scores

Genes (11): APOA2, APOA5, APOB, APOC3, APOC4, APOH, CETP, LDLR, LPA, PCSK9, TIRAP
Column: medi-105-e51280-s011.xlsx-Table_S5-Unnamed_1

Genes (16): ANGPTL3, APOL1, ARHGAP1, B2M, CLEC4C, GP1BA, GRN, IL6, IL6R, LGALS3, SERPIND1, SIRPA, SMAD5, SNAP25, SPINK5, VCAM1
Column: medi-105-e51280-s016.xlsx-Table_S7-Unnamed_1

Genes (144): ACAN, ADGRF5, ADIPOQ, AFP, ANK2, AP4M1, APOB, APOL1, ARHGAP1, BCHE, C1QTNF1, C1QTNF5, CA6, CCDC80, CCL17, CCL24, CCL28, CCL7, CCN4, CD22, CD248, CD300C, CDHR5, CDSN, CEACAM8, CELA2A, CLEC11A, CLEC4C, CLEC4D, CLEC6A, CNTN4, CNTN5, COL1A1, COLGALT1, CPA1, CPB1, CPVL, CRH, CRISP2, CRISP3, CRP, CSPG4, CTRC, CTRL, CTSE, CUZD1, CXCL16, CXCL5, DAG1, DEFB119, DKK4, DNER, DPP7, DSG2, DYNLRB1, ENTPD6, ENTREP1, F3, FASLG, FCER2, FGFBP1, FLRT2, FSHB, GALNT2, GDF11, GIP, GOLM2, GOT1, GRN, HAVCR2, HBZ, HEPACAM2, HMOX1, ICAM4, IGLL1, IL18, IL18RAP, IL4R, IL6ST, ITGB2, ITGB7, ITIH1, KEL, KIT, KITLG, KLKB1, LGALS3, LGALS3BP, LMNB1, LRRC25, LY75, LYPD3, MAN1A2, MASP1, MEP1A, MLN, MPO, MRC1, NAALAD2, NCAM2, NELL2, NID2, NPTX1, PGK1, PLA2G10, PLAU, PNLIP, PNLIPRP1, PRG2, PRG3, PRSS2, PRTG, PRTN3, PTX3, RETN, RGMA, RNF43, SAA1, SELPLG, SEMA3G, SEPTIN3, SERPINA10, SERPINI2, SIGLEC6, SIGLEC9, SIRPA, SIRT2, SMAD5, SNAP25, SORT1, SPINK5, SUMF1, TEK, TFPI2, TFRC, TGFB1, THBS2, TNC, TNFRSF19, TNFSF13B, VCAN, VSIG2, VSIR, YAP1
Column: medi-105-e51280-s017.xlsx-Table_S8-Unnamed_1

Genes (26): CDHR5, CDSN, CLEC6A, CRH, CRISP3, CTRL, DPP7, DSG2, HMOX1, IL18, IL6ST, ITGB7, KIT, LRRC25, LYPD3, MASP1, MPO, PNLIP, PNLIPRP1, PRG2, PRG3, SEMA3G, SERPINI2, SIGLEC6, SIRT2, SORT1
Column: medi-105-e51280-s018.xlsx-Table_S9-Table_S9_Egger_intercept_on_proteins_with_three_or_more_instruments

Paper: PMC13706504
